Gene lists read by software from the paper's tables and supplementary files (Rummagene). Names were converted to human gene symbols, whatever the organism studied; row order is not kept.

Genes (5): AQP5, CD44, GAPDH, SOX2, STMN1
Column: v1.xml-Table_3-Genes

Paper: PMC13555259
